Paper: PMC6332898
Source: Rummagene, which extracts columns of genes from supplementary tables. Genes are given as human symbols even where the study used another organism, and not in the table's order.

Column: 12950_2018_Article_202.nxml--Pathway
Genes (8): FGF7 IL10 IL18 IL6 MUC1 SCGB1A1 SFTPD VEGFA
